Gene lists read by software from the paper's tables and supplementary files (Rummagene). Names were converted to human gene symbols, whatever the organism studied; row order is not kept.

Genes (1306): ABAT, ABCA13, ABCA5, ABCC5, ABCG2, ABHD2, ABTB2, ACAA1, ACACB, ACADL, ACADSB, ACAN, ACER3, ACLY, ACOT7, ACOX3, ACP2, ACP3, ACSBG1, ACSL3, ACSM1, ACSM3, ACSS1, ACTC1, ACTG2, ACTR3, ACVR2A, ADAM21, ADAM23, ADAMTS3, ADCK5, ADCY6, ADGRF5, ADGRG1, ADH5, ADRA1A, AFF3, AGO2, AGT, AKR1C3, AKT2, ALDH1A2, ALDH1A3, ALDH1B1, ALDH2, ALDH6A1, ALDH7A1, ALG2, ALOX15B, ALX1, AMOTL1, AMY2B, ANG, ANGPT1, ANGPT2, ANKFN1, ANKRD40, ANO7, ANOS1, ANP32B, ANPEP, ANXA2, ANXA3, ANXA4, ANXA8L1, AOX1, AP1B1, AP3B2, APCDD1, APOE, AR, ARFGAP2, ARFGAP3, ARFIP2, ARG2, ARHGAP28, ARHGAP30, ARHGAP6, ARHGDIB, ARHGEF28, ARL11, ARMCX2, ARRB2, ARSA, ASAH1, ASB2, ASMT, ASPN, ASXL3, ATAD2, ATF7IP2, ATP10A, ATP10B, ATP12A, ATP1A2, ATP1B2, ATP5MC2, ATP5PF, ATP8A2, AUH, AURKA, AURKB, AZGP1, B3GALNT2, B3GLCT, B3GNT3, BACE2, BAIAP2, BAIAP2L2, BAK1, BANK1, BARD1, BBS1, BCAS1, BCAT1, BCL2, BCL7B, BCR, BGN, BID, BIN1, BIRC5, BLM, BMAL1, BMAL2, BMP4, BMP6, BMPER, BMX, BOP1, BRCA1, BRCA2, BRF1, BTBD16, BTD, BUB1, BUB1B, BUD23, C2, CA2, CACNA1D, CACNB4, CADM1, CALCRL, CALM1, CAMK4, CAMKK2, CAMTA2, CAND1, CAP2, CAPN13, CAPN3, CASP3, CASP8, CAT, CAV1, CCDC150, CCDC47, CCK, CCN4, CCNA2, CCNB1, CCND2, CCNE2, CCRL2, CCT6B, CD109, CD1E, CD2AP, CD34, CD38, CD4, CD40, CD44, CD9, CD99, CDC25C, CDC42BPB, CDC42EP2, CDC42EP5, CDC6, CDH11, CDH13, CDK19, CDK5RAP3, CDK6, CDKL5, CDKN2B, CDKN2C, CDKN3, CEACAM1, CEMIP, CENPA, CENPF, CEP126, CEP70, CES1, CFB, CFHR1, CGNL1, CHAF1A, CHEK1, CHGB, CHID1, CHRAC1, CHRNA2, CHST3, CIPC, CITED2, CKMT2, CLCA1, CLCA4, CLEC6A, CLPTM1, CLU, CMTM3, CNDP2, CNN1, CNN3, CNTN1, CNTN3, COASY, COG7, COL1A1, COL1A2, COL3A1, COL4A1, COL4A3, COL5A2, COL9A1, COL9A2, COMMD2, COMP, COPS5, COPS7A, COXFA4L2, CPE, CPEB3, CPSF7, CREB3L1, CREB3L4, CRIP1, CRIP2, CRYAB, CSE1L, CSMD2, CSRP1, CST2, CSTB, CTBP2, CTBS, CTHRC1, CTNNA1, CTSD, CTSO, CUL7, CX3CL1, CXCL12, CXCL17, CXCL8, CXCL9, CYB561, CYB5A, CYFIP1, CYP1B1, CYP27A1, CYP2C19, CYP2J2, CYP3A5, CYRIB, DAP3, DAZ1, DAZ2, DAZ3, DAZ4, DBN1, DCTN1, DCXR, DDC, DDX24, DDX5, DDX6, DEK, DENND3, DENND4B, DES, DGCR2, DGKA, DHFR, DIAPH2, DIP2A, DIP2C, DIRAS3, DLG2, DLG5, DLGAP1, DMRTA1, DNAH2, DNAJB12, DNAJC6, DNMT1, DOCK5, DOP1B, DPH1, DPH5, DPP4, DSTYK, DTX4, DUSP16, DYRK2, E2F1, E2F3, E2F5, E2F8, ECD, ECE1, EDF1, EDN3, EDNRB, EEF1A1, EEF1D, EEPD1, EFHC1, EFS, EGF, EGR1, EGR3, EHHADH, EHMT2, EIF3H, EIF4G3, ELAPOR1, ELF4, ELK1, ELK4, ELMO1, ELOVL2, ELOVL5, ELOVL6, EMP2, EN2, ENAH, ENC1, ENG, ENO1, ENOX1, ENPP1, ENTPD5, ENTPD6, ENTREP1, ENY2, EPB41L4A, EPB41L4B, EPHA1, EPHA2, EPHA6, EPHX2, EPPK1, EPS15, ERBB2, ERCC1, ERCC5, ERICH6, ERMAP, ERP27, ERP29, ESM1, ESR2, ESRRG, ETS2, ETV1, EVI2A, EVPL, EXOC7, EYA1, EYS, EZH2, F2R, F5, FAAH, FADS2, FAH, FAIM2, FAM120A, FAM13C, FAM168B, FAM177B, FAM91A1, FANCA, FANCG, FAR2, FBLN1, FBXO32, FCGR1A, FCGR2A, FCGR2B, FEM1B, FES, FGF14, FGF2, FGF7, FGF9, FGFR1, FGFR2, FGFR4, FHL1, FIGN, FKBP1B, FKBP5, FLI1, FLNA, FLNC, FLRT3, FMO5, FMOD, FN1, FOLR1, FOS, FOSB, FOSL2, FOXD1, FOXJ2, FOXM1, FRY, FST, FTSJ3, FUCA1, FUNDC2, FXR2, FXYD1, FXYD3, FYCO1, FZD10, FZD7, GABBR1, GABRB1, GALNT3, GAS1, GAS2, GCC1, GCLM, GCNT1, GDAP1, GDF15, GEMIN4, GFPT2, GFUS, GJB6, GLB1L2, GLI1, GLI3, GLIPR2, GLRX2, GLS, GLUD1, GLYATL2, GLYR1, GMDS, GMNN, GMPR, GNAL, GNAS, GNB1, GNE, GNPTAB, GOLM1, GOLPH3, GP1BB, GPM6B, GPNMB, GPR108, GPR137B, GPR87, GREB1, GREM1, GREM2, GRHL3, GRIA3, GRSF1, GSDMB, GSR, GSTP1, GTF2H4, GTF3C1, GTPBP2, GUSB, GYG2, GZMK, H1-1, H3C10, H3C8, H4C13, H4C3, HACD2, HAO1, HBEGF, HCAR2, HCFC1, HCK, HDAC2, HDAC9, HECW2, HEPH, HEXIM1, HIP1, HK1, HLCS, HLF, HLTF, HMG20B, HMMR, HNF1B, HNRNPF, HNRNPH2, HORMAD1, HOXA10, HOXB7, HOXC6, HPN, HPRT1, HPS1, HRAS, HSD17B4, HSD17B6, HSF1, HSF4, HSPA6, HSPA9, HTR2B, IFI16, IFI6, IFNGR2, IFT20, IGF1, IGF2BP2, IGFBP2, IGFBP3, IGFBP6, IGFBP7, IKZF3, IL11, IL17RC, IL1B, IL1RAP, IL21, IL6ST, ILK, IMMT, INA, INHBA, INPP4A, INPP4B, INSL6, ISL1, ISLR, ITGB3, ITGB4, ITGBL1, ITM2C, ITPKA, ITPR2, JAG1, JPH1, JUN, JUNB, KANK1, KANK2, KCND3, KCNK1, KCNMA1, KCNMB1, KDM4B, KDM5D, KDR, KHDRBS3, KIAA0319, KIF13B, KIF1C, KIF23, KIF3A, KIF5C, KIFC2, KIT, KLF4, KLF6, KLHL21, KLHL42, KLK2, KLK3, KLK4, KMT5A, KNTC1, KPNA2, KPNB1, KRAS, KRT15, KRT5, L1CAM, LAIR1, LAMA2, LAMB1, LAMC1, LAMP1, LARGE1, LARGE2, LATS2, LBR, LCAT, LCK, LCN2, LDHA, LIFR, LIG4, LIMK1, LIMK2, LIN52, LIPH, LMAN1L, LMF1, LMNB1, LMO1, LMOD1, LNP1, LOX, LPAR3, LPGAT1, LRIG1, LRP8, LRRC17, LRRC26, LSAMP, LTBP2, LTF, LUZP2, LY96, LYN, MAB21L1, MACC1, MAD1L1, MAGI2, MALT1, MAOB, MAP2K4, MAP3K5, MAPK1, MAPK10, MAPK14, MAPK8IP2, MARVELD3, MAS1, MBTPS1, MCAM, MCC, MCCC2, MCF2, MCFD2, MCM3AP, MCM4, MCM6, MCM7, MDK, ME3, MED30, MEGF9, MEIS2, MELK, MEN1, METTL9, MFAP1, MFSD2A, MGAT2, MGAT3, MGST1, MICA, MIPEP, MKI67, MLEC, MLF1, MLLT1, MLPH, MMP10, MMP11, MMRN2, MOV10, MPL, MPPED2, MPST, MRPL13, MSH2, MSMB, MSR1, MSRB2, MT1A, MT1F, MT1G, MT1X, MT2A, MTARC1, MTHFD1L, MTM1, MTMR12, MTOR, MTPN, MTR, MTSS1, MXI1, MYBL2, MYBPC1, MYH11, MYL9, MYLIP, MYLK, MYO3B, MYO5C, MYO6, MYOCD, NACC1, NALCN, NAPG, NAT2, NBL1, NCAPD3, NCBP2, NCEH1, NCF4, NCK1, NDC80, NDRG1, NDRG2, NDUFB9, NECAP1, NECTIN3, NECTIN4, NEK2, NEK4, NEK6, NEK9, NELL2, NEO1, NETO2, NF1, NFE2L3, NFIA, NFKB2, NGFR, NIBAN1, NIPAL2, NIPSNAP1, NKX3-1, NME4, NOP53, NOTCH3, NOTCH4, NOX4, NPNT, NPR3, NR4A1, NR4A3, NRP1, NT5C2, NTAQ1, NTM, NTRK1, NTRK3, NUF2, NUFIP2, NUMB, NUP205, NUSAP1, NWD1, NXF1, OCLN, OGDH, OGG1, OLFML3, OPN3, OR10K1, OR10R2, OR11H6, OR11L1, OR2J2, OR2L2, OR2L3, OR2L8, OR4C11, OR4M1, OR4M2, OR51A4, OR52N4, OR9A4, OS9, OSBP, OSBPL3, OSR2, P2RX1, P2RX5, P3H2, P4HB, P4HTM, PABIR1, PADI1, PADI3, PAGE4, PAH, PAK4, PARD3B, PARM1, PARP1, PARP15, PARP4, PASK, PAX9, PBX1, PBX3, PCK1, PCK2, PCNA, PDCD4, PDGFB, PDGFC, PDGFRA, PDIA2, PDIA3, PDIA5, PDK1, PDK2, PDZK1, PDZRN3, PEMT, PENK, PFKP, PGBD4, PGD, PGF, PGK1, PGM5, PGR, PHACTR1, PHC2, PHC3, PHLDA2, PIAS2, PIGO, PIH1D1, PIK3C2B, PIK3CA, PIK3R1, PIP4P1, PIP5K1B, PIP5K1C, PIR, PKD1L1, PKM, PKN1, PKP2, PLA2G2F, PLA2G7, PLAG1, PLAGL2, PLAU, PLBD1, PLCG1, PLCXD3, PLEKHG1, PLEKHG7, PLPP1, PLPP5, PLS3, PLXDC1, PLXNA1, PMFBP1, PML, PODXL, POGK, POLR3E, POMGNT1, POMT1, POSTN, POU2F1, PPARD, PPARG, PPARGC1A, PPM1H, PRC1, PRELID2, PRKAR1B, PRKCE, PRKCSH, PRKCZ, PRKX, PRNP, PROK1, PROM1, PRPF3, PRR4, PSAP, PSMA7, PSMB10, PSMD1, PTEN, PTGR2, PTGS2, PTK2, PTK2B, PTK6, PTK7, PTN, PTPN12, PTPN13, PTPRM, PTPRN2, PTTG1, PXN, PYCR3, PYGO1, RAB11FIP4, RAB27A, RAB32, RABEP2, RAD21, RAD51, RAD54L, RAET1E, RAF1, RANBP3L, RAP2B, RAPGEFL1, RARB, RASEF, RASGRP3, RBBP7, RBL2, RCC1, RDH11, RELA, REPS2, RET, RFX1, RGS16, RGS4, RHBDF1, RHBDL2, RHOA, RHOBTB2, RHOBTB3, RHPN2, RIPK1, RIPK3, RLN2, RNASE1, RNASE4, RND3, RNF114, RNF128, RNF139, RNF150, RNF167, RNF185, RNF43, ROBO1, ROR2, RPE65, RPL11, RPL13A, RPL18, RPS21, RPS6KA1, RPS6KA3, RPS6KA5, RPS6KB1, RPS6KC1, RRAGC, RRAS, RRBP1, RRM2, RRP8, RSAD1, RTP4, RUNX1T1, RYR2, S100P, SAC3D1, SAFB, SARAF, SATB1, SCLT1, SCN7A, SCN8A, SCP2, SCPEP1, SCRIB, SDHB, SDHC, SEC14L1, SEC23B, SECISBP2, SEL1L, SELE, SELENBP1, SEMA3C, SEMA3F, SEMA4A, SEPTIN6, SERF2, SERPINA3, SERPINB13, SERPINB5, SERPINF1, SERPING1, SERPINI1, SFRP4, SGK2, SH3BGRL, SHANK2, SHB, SHKBP1, SHMT2, SIDT2, SIVA1, SKIL, SLC13A3, SLC14A1, SLC15A2, SLC16A1, SLC16A3, SLC16A9, SLC19A1, SLC1A1, SLC20A1, SLC25A23, SLC25A25, SLC26A2, SLC29A1, SLC29A3, SLC30A4, SLC35H1, SLC39A14, SLC39A8, SLC43A1, SLC44A1, SLC45A3, SLC45A4, SLC4A4, SLC6A14, SLC7A1, SLC7A2, SLC7A5, SLC7A8, SLC8A1, SLC9A4, SMAD2, SMAD4, SMAD9, SMARCC1, SMC4, SMPDL3A, SNAI2, SNAP91, SNCA, SNRNP70, SNRPB2, SNX31, SOCS2, SOD1, SORBS1, SORBS3, SORD, SP8, SPAG17, SPAG5, SPARC, SPARCL1, SPART, SPC25, SPDEF, SPEG, SPI1, SPP1, SPRY4, SQLE, SQOR, SRC, SRD5A2, SREBF2, SRFBP1, SRP54, SRPX2, SSR4, ST3GAL1, ST6GAL1, ST6GALNAC3, ST7, STAC, STARD10, STAT5B, STAT6, STIL, STIP1, STK26, STMN1, STMN2, STX17, STX3, STXBP2, SULT1C2, SULT1C4, SUN2, SYAP1, SYK, SYMPK, SYNM, SYT1, SYT4, SYT7, SYTL5, SYVN1, TAB3, TAC3, TACC1, TACC2, TACC3, TAF11, TAF2, TAL1, TAOK3, TBC1D13, TBC1D31, TBC1D4, TBL1X, TBL1Y, TBX3, TCAF2, TCEA3, TCF7L2, TDO2, TEP1, TEX2, TFDP1, TFF3, TFPI2, TFRC, TGFB2, TGFB3, TGFBR2, TGFBR3, TGM2, TGM5, TGOLN2, THBS2, THSD1, THY1, TIAM1, TIMP1, TJP2, TK1, TLE1, TLR10, TM9SF1, TMBIM4, TMC4, TMC6, TMC7, TMEM131L, TMEM150C, TMEM154, TMEM179B, TMEM187, TMEM222, TMEM25, TMEM45A, TMEM45B, TMEM65, TMEM79, TMEM97, TMEM98, TMEM9B, TMPO, TMPRSS4, TMSB10, TMX2, TMX4, TNC, TNFAIP1, TNFRSF10B, TNFRSF11B, TNFRSF19, TNFRSF21, TNRC6C, TNS2, TOM1L1, TOM1L2, TOP1, TOP2A, TOP3A, TP53, TPCN2, TPD52, TPM2, TPR, TPST1, TPX2, TRIM29, TRIM44, TRIP10, TRIP13, TROAP, TRPM4, TRPM8, TSC22D2, TSG101, TSHZ1, TSPAN13, TSPAN9, TSPYL2, TST, TTBK2, TTC38, TTC39A, TTF2, TUBB, TUBGCP4, TUSC3, TXK, TYMS, UBAP2L, UBASH3B, UBE2C, UBE2D2, UBE2D3, UBE2J2, UBE2M, UBE3C, UBE4A, UBXN7, UGDH, UGT1A1, UGT1A3, UGT1A4, UGT1A5, UGT1A6, UGT1A7, UGT1A8, UGT1A9, UGT2B17, UNC13A, UNG, UPK1B, UPK2, UPP1, USP36, USP54, USP6, UTP23, VAMP2, VASH1, VCAN, VEGFB, VGF, VGLL3, VHL, VIPR1, VPS26B, VPS41, VRK1, VSIG4, WASHC2C, WASHC5, WFDC1, WLS, WNT5A, WT1, WWC3, XBP1, XPNPEP1, XRCC1, XRCC2, XRCC6, XYLT2, YAP1, YBX1, YEATS2, YIPF1, YWHAB, YWHAZ, YY1, ZBTB20, ZBTB4, ZFP36, ZG16B, ZMYND8, ZNF124, ZNF268, ZNF3, ZNF354B, ZNF384, ZNF395, ZNF460, ZNF462, ZNF511, ZNF516, ZNF652, ZNF655, ZNF7, ZNF704, ZNRF3, ZWINT
Column: table_s2_bribio_bbae635.xlsx-PrC-Gene

Genes (1326): A2ML1, AADAC, AAMP, ABCA2, ABCC6, ABCG2, ABLIM3, ABR, ACAP1, ACBD3, ACHE, ACO2, ACOT11, ACOT13, ACSL6, ACTA2, ACTN1, ACVR1, ADAM10, ADAM18, ADAMTS5, ADCY10, ADCY3, ADCY7, ADH6, ADK, ADO, AEBP1, AGMAT, AHNAK2, AIFM3, AK1, AKAP1, AKAP12, ALB, ALCAM, ALDH1A3, ALDH2, ALG10B, ALG9, ALS2CL, AMACR, AMIGO2, AMOTL1, AMZ2, ANGPT2, ANGPTL1, ANGPTL2, ANKHD1, ANKRD22, ANKRD33, ANO1, ANO6, ANTXR2, ANXA10, ANXA7, AOAH, AOC3, AP1M1, AP3M2, APBA1, APCDD1, APLP2, APOA1, APOL3, AR, ARC, ARFIP2, ARHGAP10, ARHGAP12, ARHGAP29, ARHGAP5, ARHGEF10L, ARHGEF17, ARHGEF19, ARID4A, ARIH1, ARL4C, ARL8A, ARMC8, ARMCX1, ARMCX2, ARPC4, ARRB2, ARRDC3, ARSJ, ARSL, ARVCF, ASCC2, ASH2L, ASNS, ASPN, ASXL1, ATG2A, ATG3, ATG7, ATL3, ATMIN, ATOH8, ATP10B, ATP2A2, ATP2C2, ATP6V1D, ATXN1, ATXN3, ATXN7L2, AUTS2, AXIN2, AXL, B2M, B3GNT8, B4GALT7, BAG3, BATF2, BBS10, BBS9, BCAN, BCAT1, BCHE, BCL11B, BECN1, BEX4, BHMT, BID, BIN1, BIN2, BIRC5, BMP8B, BNIP2, BOC, BRD8, BSPRY, BTRC, C2, C5, CABIN1, CABLES1, CACNA1S, CACNG6, CADM4, CALB2, CALD1, CALR3, CALU, CAMKK1, CAMSAP1, CAMSAP2, CAP2, CAPN2, CAPRIN2, CARD14, CARS1, CASP1, CASP9, CASQ1, CASZ1, CAT, CATSPER2, CAV1, CAV2, CAVIN1, CAVIN3, CBX6, CBY2, CC2D1A, CCDC102B, CCDC112, CCDC160, CCDC25, CCDC47, CCDC6, CCDC88A, CCDC9, CCDC91, CCDC97, CCIN, CCL27, CCN2, CCNDBP1, CCR4, CCRL2, CD109, CD2, CD200R1, CD36, CD3D, CD3E, CD3G, CD40LG, CD5, CD80, CD8B, CDC42BPA, CDC42EP4, CDC50A, CDC73, CDH13, CDH17, CDHR1, CDK19, CDKN2A, CDR2L, CDX1, CDX2, CEACAM5, CEBPA, CEP192, CERT1, CFAP100, CFL2, CFTR, CHD9, CHERP, CHL1, CHML, CHST15, CHST3, CHST9, CHSY1, CHTF8, CISD3, CISH, CKMT2, CLCN6, CLCN7, CLIP1, CLIP4, CLN3, CLRN1, CLSTN2, CMKLR1, CMPK1, CNIH3, CNP, CNTN4, CNTN6, COA3, COBL, COG1, COL10A1, COL11A1, COL12A1, COL13A1, COL17A1, COL18A1, COL1A2, COL3A1, COL4A1, COL5A1, COL5A2, COL6A3, COL9A2, COLEC12, COLGALT2, COMP, COPS2, COQ2, COQ8A, COX10, CPEB3, CPEB4, CPNE7, CPXCR1, CREB5, CRKL, CRYBG3, CSAG1, CSF1, CSGALNACT2, CSRNP3, CSTF2T, CSTL1, CTBP1, CTLA4, CTSA, CTSS, CTSW, CTTNBP2, CTXN1, CUL2, CXCL2, CXCL3, CXCR6, CYB561D2, CYFIP2, CYP27A1, CYP2B6, CYP4A22, CYP51A1, CYSLTR2, CYTH3, DBI, DCAF5, DCBLD2, DCDC1, DCDC2B, DCP2, DDC, DDIT4, DDOST, DDX31, DDX50, DEF8, DEFB118, DEGS1, DENND1A, DENND2A, DENND4A, DHRS7, DHX34, DISP2, DKK1, DKKL1, DLG5, DMKN, DMRT3, DMXL1, DNAI1, DNAJA3, DNAJC11, DPP8, DPY19L3, DPYSL3, DTX2, DUS1L, DUSP16, DUSP6, DYRK2, DZIP1, ECEL1, ECM1, EDAR, EED, EFHD2, EFNA4, EFNB2, EFS, EGF, EGFR, EHBP1, EHD2, EID1, EIF3D, ELK3, ELL2, ELOVL2, ELP1, EML2, EMP1, ENGASE, ENO2, EPB41L4B, EPC1, EPHA4, EPHA7, EPHB2, EPHB3, EPHX2, EPRS1, EPS8L3, ERBB2, ERICH6, ERN1, ERO1A, ESAM, ESM1, ESRRG, ESYT2, ETS2, ETV1, ETV5, ETV7, EVC, EXOC2, EXOC5, EXOC8, EYA2, EZR, F11, FAM13C, FAM149B1, FAM171A1, FAM184A, FAM186A, FAM20B, FAM234B, FAM9A, FANCL, FAP, FASN, FBH1, FBN1, FBXO11, FBXO17, FBXO28, FBXO38, FBXO6, FCAMR, FCGRT, FERMT2, FGD3, FGD6, FGFR1, FGFR2, FGFR3, FGGY, FHDC1, FHIP1A, FHIP2A, FHL5, FKBP10, FN1, FNDC1, FOLH1, FOXG1, FOXK1, FOXP3, FRA10AC1, FRMD6, FRY, FST, FTSJ3, FUCA1, FUT3, FUT9, FYN, FZD9, GALE, GALNT10, GALNT3, GALNT4, GALNT6, GAN, GAR1, GART, GBE1, GBF1, GBP4, GDF9, GDI1, GGA1, GGH, GGT6, GJA1, GJD4, GLDN, GLG1, GLIPR1L2, GLIS3, GLP1R, GLRA2, GLYATL1, GLYCTK, GMIP, GNAI1, GNL3L, GNLY, GOLGA5, GPA33, GPAM, GPR143, GPR35, GPR37, GPR85, GPR87, GPRASP1, GPRASP2, GPX2, GRAMD1A, GRAMD2B, GRAMD4, GRB10, GREB1, GRK2, GRP, GSDMB, GSDME, GTPBP4, GTSE1, GUCY2C, GULP1, GZMA, GZMB, H1-2, H2BC5, H3-3B, HABP2, HACE1, HACL2, HADH, HAPLN4, HCN1, HDC, HDHD5, HECTD2, HEPH, HERC4, HERPUD2, HEXD, HEXIM1, HHEX, HIF1A, HIRA, HLA-B, HLA-DOA, HLA-G, HM13, HNF4A, HOMER1, HOXA1, HOXA10, HOXA4, HOXB1, HOXC4, HOXC6, HPS4, HR, HSD17B10, HTRA1, HUNK, IBTK, ICAM3, IDH2, IDUA, IFITM1, IFRD1, IGF2BP3, IGFBP3, IL12A, IL17B, IL1RAP, IL22RA1, IL7R, IMPDH1, INHBA, INMT, INPP1, INPP4B, INPP5D, INSIG2, INSYN2A, INTS6L, IRAG1, IRF6, ISG15, ISM1, ITGAD, ITGAV, ITGB5, ITPKB, ITSN1, JAK3, JAM3, JCAD, JMY, KANK4, KAT2A, KATNAL1, KCNC1, KCND2, KCNE4, KCNH6, KCNH7, KCNJ8, KCNK10, KCNK9, KCNS1, KCNS2, KCTD1, KCTD3, KDM3A, KDM5C, KDR, KIAA1191, KIAA1586, KIF3A, KIF9, KIFAP3, KIFBP, KLF15, KLF8, KLHL20, KLHL36, KLK10, KLK6, KLK7, KLRB1, KLRK1, KMT5A, KMT5B, KRT15, KRT16, KRT17, KRT6A, KRT6B, KRT6C, KRT82, KRTAP19-6, L3MBTL2, L3MBTL3, L3MBTL4, LAMA2, LAMA4, LAMA5, LAMB1, LAMC1, LARS2, LCA5, LCLAT1, LDHAL6B, LEMD1, LGALS4, LHX9, LIFR, LIMD1, LIMK2, LIN28A, LLGL2, LMOD3, LOXL2, LPIN3, LPL, LPP, LRATD1, LRP6, LRRC17, LRRC45, LRRC8A, LSM1, LTBP1, LTV1, LY6G6D, MACF1, MAK16, MAMDC2, MANEA, MAOB, MAP1B, MAP2K1, MAP3K13, MAP3K9, MAP4K4, MAP4K5, MAPK6, MAPK7, MAPK8IP1, MAPK8IP2, MAPKAPK3, MARCO, MARK3, MAST2, MBOAT2, MCAT, MCC, MCCC1, MCM5, MCOLN2, MCU, MEAK7, MECOM, MECP2, MED12L, MED16, MED24, MED26, MEF2D, MEFV, MEIS2, MEIS3, METAP1, MFGE8, MIB1, MICU1, MINDY2, MITF, MKS1, MLLT11, MLXIP, MMEL1, MMP11, MMP25, MMP26, MPDZ, MPP3, MPST, MRGPRX4, MRPL12, MRPL37, MRPS33, MRPS7, MSH5, MSN, MTHFD2, MTHFR, MTMR8, MTO1, MTSS1, MUC16, MUC3A, MUCL3, MXI1, MYB, MYBBP1A, MYLK, MYLK2, MYO1H, MYO6, MYO7A, MYO9A, MYOF, NAA35, NAB1, NADK, NAGPA, NAP1L3, NAPEPLD, NAT1, NAT2, NAV2, NAV3, NBPF3, NCAPH2, NCKIPSD, NCLN, NCOA4, NDN, NDRG2, NDST1, NDUFA10, NECAB3, NEU3, NEUROD6, NEXN, NFIC, NFKB1, NGLY1, NID1, NIPA2, NLGN1, NLRC5, NLRP12, NLRX1, NOCT, NOL12, NOL9, NOP56, NOS2, NOTCH1, NOTCH3, NOX1, NPC1, NPC1L1, NPEPL1, NPR3, NR1I2, NR4A1, NRAP, NRBF2, NRP1, NRP2, NT5C2, NT5E, NTAQ1, NTM, NTN4, NUAK1, NUAK2, NXN, OAF, OFD1, OGA, OGFR, OLFM4, ONECUT2, OPN1LW, OPRPN, OR10G4, OR11L1, OR1C1, OR2A14, OR4C12, OR51A7, OR52N2, OR52W1, OSBPL10, OSBPL1A, OSBPL8, OTOP1, OVCH1, OVGP1, OXSM, P2RX2, P4HA1, P4HA2, P4HA3, PABPC5, PALMD, PALS1, PAM, PAMR1, PAPPA, PARK7, PCDH20, PCDH7, PCDH9, PCDHA6, PCDHB10, PCDHB13, PCDHB16, PCDHB4, PCDHB5, PCIF1, PCNX1, PCOLCE2, PCSK5, PCTP, PDGFRB, PDXDC1, PEG3, PEX10, PEX5, PFKP, PGD, PGGT1B, PGLYRP4, PGM3, PHC3, PHEX, PHF20L1, PHF5A, PI15, PI4KA, PIAS3, PICK1, PID1, PIGL, PIGQ, PIGR, PIGY, PIK3CD, PJA2, PKIG, PLA2G2D, PLA2G4C, PLA2G6, PLAAT3, PLAG1, PLAT, PLAUR, PLCB4, PLEKHA1, PLEKHG2, PLEKHG5, PLK2, PLPBP, PLPP4, PMS2, PNKD, PNLDC1, PNMA8A, PNPLA7, PODXL, POFUT4, POGZ, POLDIP2, POLDIP3, POLK, POLN, POLR1A, POLR3A, POLR3B, POLR3H, POLRMT, POM121L12, POMGNT1, POSTN, PPFIA1, PPFIA4, PPL, PPP1R12C, PPP2R2C, PPP2R2D, PPP2R5C, PPP3CB, PRDM5, PRDM6, PRICKLE1, PRICKLE2, PRKCQ, PRKCZ, PRKD1, PRLR, PRPSAP1, PRR5, PRSS35, PSG1, PSG11, PSG3, PSMB9, PSMD3, PTCHD1, PTDSS1, PTGER3, PTGES2, PTPN14, PTPN23, PTPRD, PTPRO, PTTG1IP, PURA, PXDN, PYCARD, QRFPR, QTRT1, RAB11FIP1, RAB11FIP2, RAB11FIP4, RAB33B, RAB34, RAB3B, RAB3IL1, RABGAP1, RALY, RANGAP1, RASAL3, RASGRP1, RBBP6, RBL1, RBM15B, RBM19, RC3H1, RC3H2, RCOR1, RCOR3, RDH11, RDX, RECK, RELL2, REPIN1, RERE, RETREG1, REV3L, RFPL2, RFX6, RGP1, RGS6, RHCG, RICTOR, RIT1, RMND5B, RNF122, RNF150, RNF213, RNF43, RNFT2, RNGTT, RO60, ROBO2, ROR1, RORC, RPE, RPGR, RPRD2, RPS15, RPS6KA1, RPS6KA2, RPS6KA4, RSAD1, RSF1, RTEL1, RTKN2, RUNX1, RUNX1T1, S100A2, SACK1F, SAMD15, SAMM50, SATB2, SBF1, SCEL, SCG2, SCHIP1, SDC2, SDF4, SEC31A, SECISBP2L, SEL1L3, SEMA3A, SEMA3C, SEMA4C, SEMA5A, SEMA6D, SENP7, SEPTIN8, SERAC1, SERINC1, SERPINA4, SERPINA5, SERPINB2, SERPINB5, SERPINE1, SERPINH1, SERTAD2, SEZ6L2, SFRP2, SFSWAP, SGMS1, SH3BP1, SH3D19, SH3PXD2B, SHANK3, SHC4, SHROOM2, SIGLEC1, SIN3A, SIRPG, SIRT3, SIX6, SKOR1, SLAMF1, SLC12A5, SLC12A7, SLC12A9, SLC14A1, SLC15A1, SLC16A4, SLC17A9, SLC1A3, SLC20A1, SLC22A7, SLC24A4, SLC25A10, SLC26A6, SLC26A9, SLC2A3, SLC2A9, SLC35E1, SLC35F3, SLC35F5, SLC38A10, SLC38A2, SLC38A6, SLC38A9, SLC39A14, SLC39A5, SLC39A8, SLC41A1, SLC45A4, SLC4A1AP, SLC5A1, SLC5A5, SLC5A9, SLF2, SLIT2, SLK, SLMAP, SMAD3, SMARCB1, SMR3A, SNAI2, SNAPC1, SNAPC3, SNF8, SNTB2, SNX8, SOCS7, SORBS3, SOX13, SOX5, SP4, SP8, SPARC, SPARCL1, SPATA20, SPATA4, SPATA7, SPATS2L, SPECC1L, SPIN1, SPINK1, SPOCK1, SPON1, SPP1, SPRED1, SPRR3, SPRY4, SREBF2, SRRD, SRRT, SSBP2, ST18, ST3GAL6, STAG1, STAM, STARD9, STAT4, STAT5B, STEAP3, STH, STK11, STK3, STK4, STON1, STX16, SULF1, SUMF2, SUN1, SUN3, SUSD2, SUSD5, SWAP70, SYBU, SYCP2L, SYNDIG1, SYNPO2, SYT11, SYT17, TAB2, TACO1, TACR1, TAF1A, TAF6L, TAOK3, TAPBP, TAPBPL, TAS2R38, TBC1D10C, TBC1D14, TBC1D22B, TBCC, TBP, TBR1, TCF20, TCF7, TCP11L2, TECPR2, TECR, TEKTL1, TENT5A, TET1, TEX9, TFAP2C, TFIP11, TFPI, TG, TGFA, THAP4, THBS2, TIAM1, TIAM2, TIE1, TIMP2, TIPARP, TJP1, TLE1, TLN1, TM4SF4, TMBIM1, TMCC1, TMEFF1, TMEM177, TMEM214, TMEM225, TMEM65, TMEM94, TNFAIP3, TNFRSF14, TNFRSF18, TNFRSF1B, TNFRSF25, TNFRSF9, TNIK, TNIP2, TOGARAM1, TOMM22, TOR1AIP1, TOR3A, TPCN1, TRABD, TRAF1, TRAF3, TRAPPC6B, TRAT1, TRH, TRIB2, TRIM16, TRIM2, TRIM23, TRIM4, TRIM8, TRIP12, TRIP4, TRMU, TROAP, TSEN2, TSEN54, TSKS, TSPAN12, TSPAN2, TSPYL1, TSPYL4, TSPYL5, TTC23, TTC38, TTC7B, TTC9, TTLL12, TTLL3, TTPA, TUBB2A, TUBB2B, TUBE1, TULP3, TXNDC8, UACA, UBASH3A, UBASH3B, UBE2QL1, UBE3A, UBLCP1, UBQLN3, UBXN10, ULBP2, UPF2, UQCR10, USP37, USP8, UST, UVRAG, VAMP4, VANGL2, VARS1, VAV1, VAV3, VCAN, VCL, VDR, VEGFB, VEZT, VGLL1, VGLL3, VLDLR, VRK2, VSIG10L, VSX1, WDFY2, WDR11, WDR20, WDR26, WDR44, WDR47, WDR54, WDR6, WDR77, WIPI1, WWTR1, YIPF5, YME1L1, YY1AP1, ZBED4, ZBTB11, ZBTB34, ZBTB4, ZBTB41, ZBTB43, ZBTB8A, ZC3H11A, ZDHHC14, ZFP36L2, ZFP90, ZFR2, ZFYVE1, ZFYVE9, ZGPAT, ZMYND11, ZNF135, ZNF142, ZNF143, ZNF160, ZNF175, ZNF22, ZNF264, ZNF280D, ZNF281, ZNF292, ZNF30, ZNF300, ZNF304, ZNF329, ZNF333, ZNF34, ZNF347, ZNF354C, ZNF358, ZNF382, ZNF410, ZNF420, ZNF429, ZNF438, ZNF469, ZNF470, ZNF512B, ZNF521, ZNF527, ZNF547, ZNF555, ZNF569, ZNF573, ZNF574, ZNF585A, ZNF599, ZNF611, ZNF618, ZNF620, ZNF654, ZNF672, ZNF704, ZNF713, ZNF776, ZNF83, ZNF830, ZNRF4, ZRANB1, ZSCAN10, ZSCAN29, ZSWIM5
Column: table_s2_bribio_bbae635.xlsx-CRC-Gene

Genes (1034): AAAS, AARS1, AATF, ABCA7, ABCC1, ABCC11, ABCF3, ABHD13, ABI3, ABLIM2, ACAD10, ACADVL, ACIN1, ACLY, ACOX2, ACTR5, ACY1, ADAMTS15, ADCK5, ADCY9, ADGRA2, ADGRD1, ADPGK, ADRA1A, AFAP1, AGT, AHR, AHSG, ALCAM, ALDH1A1, ALDH6A1, ALDH8A1, ALYREF, AMDHD2, AMER1, AMN1, AMOTL2, AMPD2, ANKHD1-EIF4EBP3, ANKRD1, ANKRD31, ANKRD35, ANKS1A, ANKS1B, ANKZF1, AOC2, AP1B1, AP2M1, APOA2, APOL5, AQR, ARAF, ARFGEF2, ARFIP2, ARHGAP4, ARHGDIA, ARHGEF1, ARHGEF2, ARID3A, ARL10, ARL16, ARL6IP5, ARMC6, ARMCX2, ARPC5, ASGR1, ASMTL, ATAD3A, ATP2B1, ATP2B4, ATP6V0D1, ATP6V1D, ATP7A, ATP9B, ATRNL1, AURKB, AUTS2, B3GAT3, B4GALNT2, B4GALNT4, BANF1, BAP1, BARHL2, BBS10, BBS12, BCAS3, BCL9, BDH2, BDKRB2, BEST1, BET1, BICRAL, BIRC5, BIRC7, BMAL1, BNIP1, BRD1, BRDT, BRI3BP, BTN2A2, BUB1B, C1QTNF12, C4BPB, CAD, CADM3, CADPS2, CALML6, CAMTA1, CAPZB, CARD6, CBX4, CBX5, CBX8, CBY2, CCDC107, CCDC121, CCDC125, CCDC137, CCDC28A, CCDC3, CCDC7, CCDC78, CCDC85A, CCK, CCKAR, CCNJ, CCNQ, CCT5, CCT6B, CD207, CD226, CD300LF, CDC26, CDH13, CDK2, CDK3, CDT1, CENPE, CENPM, CENPT, CENPU, CEP104, CFAP36, CFAP92, CFL1, CHAF1A, CHD1, CHD3, CHD4, CHD8, CHMP1A, CHMP6, CHRNA9, CHST6, CHTF18, CIAO1, CIAPIN1, CILK1, CLCA1, CLK2, CLOCK, CLPB, CLSPN, CLTCL1, CLXN, CNDP2, CNPY3, CNTNAP4, COG1, COL9A3, COLEC11, COLGALT1, COMMD1, COPS7A, COPS7B, CORO1B, CORO7, CPAP, CPEB3, CPNE1, CR1, CRLF1, CRYGN, CS, CSAD, CSF1R, CSF2RA, CSF3R, CSMD3, CSNK1G2, CSNK2A1, CSNK2B, CST5, CTPS2, CTSF, CUL3, CUL5, CXCL14, DAGLA, DAXX, DBNL, DCBLD2, DCLK3, DCP1A, DCP1B, DCTN4, DDC, DDI1, DDX11, DDX41, DDX42, DDX47, DDX49, DDX59, DEFA3, DEFA4, DENND1B, DENND6A, DET1, DGCR2, DGKA, DGKZ, DHCR24, DHCR7, DHRS12, DIABLO, DIXDC1, DKKL1, DLGAP1, DLL1, DMRT2, DNAJC7, DOCK1, DPP3, DPP9, DSG3, DSN1, DTL, DUOXA1, DUSP9, E2F1, E2F7, EBPL, ECEL1, ECH1, EDARADD, EFCC1, EGR1, EID2, EIF1B, EIF2AK3, EIF3A, EIF4EBP1, EIF4ENIF1, EIF4G1, EIF5A, EIPR1, ELK1, ELK4, ELMOD1, EMC6, EME1, EMG1, ENO1, ENO2, ENO3, ENOX1, ENTR1, EPC2, EPHA5, EPM2AIP1, ETFDH, EWSR1, F2, FAH, FAM3A, FAM47A, FAM47B, FAM50A, FARSA, FAT4, FBH1, FBXL12, FBXO21, FBXW7, FCGR2A, FCHO1, FDFT1, FDPS, FEN1, FKBP10, FKBP3, FLAD1, FLOT1, FN3KRP, FOS, FOSB, FOXK2, FOXM1, FOXN1, FOXP1, FOXP2, FOXRED1, FRY, FRZB, FTSJ3, FUCA2, FUS, FUT1, FXR2, FYCO1, FZD3, FZD7, FZD8, GABRG3, GADD45GIP1, GALK1, GALK2, GALNT8, GALT, GAPDH, GARRE1, GATA1, GATA3, GBE1, GCGR, GDF11, GFOD1, GINS2, GLA, GLE1, GLI3, GLYATL2, GMPPA, GNA14, GNA15, GNAI1, GNAQ, GPATCH1, GPC2, GPER1, GPR101, GPR55, GPR62, GPR65, GPR78, GPRASP3, GPRC6A, GPRIN1, GPS1, GRIK1, GRINA, GSK3B, GTF2H4, GTPBP2, GUCY2F, GUF1, H2BC17, H2BC9, H3-3B, H3C11, H3C15, H3C2, H3C3, H3C4, HABP2, HACD4, HARS2, HBE1, HBZ, HCFC1, HCRTR2, HDGF, HEATR5A, HEATR6, HIF1AN, HIVEP1, HMBS, HMGA1, HMGA2, HNRNPA0, HNRNPA2B1, HOXA4, HOXA6, HPS6, HSD17B14, HSD3B2, HSP90AB1, HSPB1, HSPB6, HTN1, HTRA4, IDI1, IFI44, IFNL1, IGF2BP3, IGHMBP2, IGLL1, IKZF5, IL10, IL13RA2, IL17RD, IL22RA2, IL26, ILF2, INTS4, INTS6, IRAK1, IRF3, IRF7, IRS1, ITGA10, ITGB6, ITGB7, ITM2B, JMJD4, JPT1, KANSL1, KCNAB3, KCNH3, KCNS3, KCTD12, KCTD5, KCTD6, KDM7A, KHDC4, KIAA0825, KIF14, KIF17, KIF4A, KIFC3, KLF10, KLF15, KLF17, KLHL13, KLHL29, KNTC1, KPNA2, KRT2, KRT40, KRT8, LACRT, LAMA3, LAPTM4A, LBP, LEMD3, LGI1, LHX5, LIG1, LILRA3, LILRA5, LILRB1, LIN54, LIX1, LONP2, LONRF2, LRIG1, LRIT1, LRP2, LRRC37A2, LRRC45, LRRC9, LRTM2, LSM4, LYPLA2, LYRM1, LYST, M6PR, MAGEA1, MAGEA12, MAGEA6, MAGEB3, MAGI2, MAN1B1, MAP2K2, MAP2K4, MAP3K5, MAP4K4, MAPK12, MARCHF11, MARF1, MARK3, MARS2, MCM2, MCM5, MCM7, MEA1, MECP2, MED15, MED25, METTL2A, METTL2B, MGST1, MICAL1, MIP, MKRN2, MKS1, MLF2, MLNR, MMP14, MPDU1, MPHOSPH9, MPO, MPV17, MRM2, MRPL38, MRPL49, MRPL51, MRPS7, MTF2, MTSS1, MVD, MYBBP1A, MYH2, MYL1, MYO9A, MYOM2, NALCN, NAP1L2, NARF, NAT10, NAXE, NBPF11, NBPF14, NBPF3, NBR1, NCAM2, NCAPD2, NCAPH2, NCOA1, NDUFA9, NELFCD, NEO1, NEXMIF, NEXN, NFATC2IP, NFE2, NFIA, NFKBIA, NFRKB, NHS, NICN1, NIPSNAP1, NLRP11, NLRP9, NMBR, NMNAT3, NMUR1, NOP53, NOTCH2, NPHP4, NPLOC4, NPSR1, NPY2R, NRBP1, NRF1, NRM, NT5E, NTS, NUBPL, NUDT12, NUDT5, NUDT9, NUFIP1, NUP210, NUP85, NXN, NXNL2, OAS3, OBSCN, OGDH, OLAH, OLFM1, OLFML2A, OLIG2, OMA1, OPHN1, OPN4, OR4C46, OR4K1, OR51A7, OR51B2, OR7E24, OR8K3, OS9, OSBP, OTP, OTUB1, OTUD7B, OTX2, P4HA1, PABIR1, PABPC5, PAK2, PALM2AKAP2, PAOX, PAQR8, PARD3, PARP6, PARVB, PBRM1, PBX2, PCDH18, PCDHA11, PCDHA8, PCDHA9, PCDHB4, PCDHB5, PCYT2, PDAP1, PDE6C, PDIK1L, PDP2, PDPK1, PDXP, PELP1, PEPD, PER2, PEX12, PFKFB4, PFKL, PGBD1, PGD, PGF, PGK1, PGM3, PGR, PGS1, PHACTR2, PHB2, PHF12, PHF2, PHF5A, PHF7, PHOX2B, PI4KA, PIBF1, PICK1, PID1, PIGK, PIGS, PIN1, PIP4P1, PIPOX, PITPNM1, PKD2L1, PKMYT1, PKN1, PLCB3, PLCE1, PLCG1, PLCG2, PLEKHA8, PLEKHM2, PLEKHN1, PLK1, PLOD1, PLOD3, PLPPR4, PLSCR4, PMAIP1, PMF1, PMPCB, PNPLA4, POLA2, POLD1, POLD2, POLG, POLR1A, POLR2C, PON2, POPDC3, POU4F3, POU5F1, PPARA, PPM1G, PPM1J, PPME1, PPP1CA, PPP1R10, PPP2R2B, PPP2R2D, PPP4C, PRAMEF1, PRC1, PRCC, PRDM1, PRDM10, PRDM13, PRDM14, PRKAB1, PRKAG3, PRKCA, PRKCSH, PRMT1, PRMT5, PRPF3, PRPF4, PRPF40A, PRR13, PSMC3, PSMC4, PSMC5, PSMD11, PSMD13, PSMD14, PSMD2, PSMD8, PSME4, PSPC1, PTCHD1, PTGER4, PTGIS, PTPA, PTPN6, PVR, PXYLP1, QTMAN, QTRT2, RAB33B, RAB4B, RAB5C, RAB7A, RAD9A, RALB, RANBP6, RANGAP1, RAPGEF6, RASA2, RASA3, RASL10B, RBCK1, RBM15, RBMXL2, RCAN2, RCE1, RDH14, RECQL4, REEP1, REEP4, REEP5, RELL2, RELT, REXO1, RFTN1, RFX2, RFX3, RGS19, RGS5, RHOBTB1, RHOT2, RIOK3, RNASEH2A, RNF130, RNF144B, RNF151, RNF40, RNPS1, RPL13, RPL30, RPL32, RPL34, RPL36A, RPS11, RPS18, RPS20, RPS24, RPS25, RPS28, RPS4X, RPS6KA6, RSBN1, RTL8A, RTN2, RUSC1, RUSC2, RXRB, S100A5, SATB2, SCAMP3, SCN1A, SCN4B, SCNN1D, SDHAF3, SEC14L5, SELE, SELENOK, SEMA6B, SERAC1, SETBP1, SETD1A, SF3B2, SGCZ, SH2B1, SHKBP1, SHMT2, SHROOM2, SIDT2, SIGLEC1, SIGLEC10, SIGLEC5, SIRT1, SKIC2, SKIC8, SLC10A4, SLC12A5, SLC16A3, SLC16A6, SLC17A3, SLC1A5, SLC1A6, SLC25A1, SLC25A19, SLC25A20, SLC25A39, SLC27A3, SLC27A6, SLC2A3, SLC35B1, SLC35B2, SLC35G5, SLC35H1, SLC39A12, SLC3A2, SLC41A3, SLC5A5, SLC9A7, SLCO6A1, SLFN13, SLIT2, SMARCA4, SMARCB1, SMARCD2, SMOC1, SMOC2, SMOX, SNRPA1, SNRPB, SNX4, SPAG5, SPART, SPATA4, SPATS2, SPC24, SPDL1, SPI1, SRC, SRD5A2, SRM, SRP54, SSPN, SSRP1, ST7, STARD3, STAT2, STAT5A, STIP1, STX2, STXBP5, SULT1E1, SUPT16H, SUPT5H, SUSD4, SUSD5, SUV39H1, SYNPR, SYT8, TACC3, TACR3, TAF10, TAF4, TAF4B, TAF6L, TAF7L, TARBP1, TBC1D10A, TBC1D21, TBC1D7, TBC1D9B, TCF19, TEAD4, TEKT4, TERF2, TEX13A, TFDP1, TFG, TG, THAP10, THBD, THOC1, THOP1, THRA, TIAL1, TIMM50, TLK2, TLR6, TMC6, TMEM130, TMEM174, TMEM187, TMEM94, TMTC1, TNFAIP1, TNFRSF18, TNIP1, TOMM34, TOMM7, TOPBP1, TOR3A, TPI1, TPM3, TPX2, TRAF2, TRAF5, TRAP1, TRAPPC1, TRIM27, TRPC5, TRPS1, TSC1, TSHZ3, TSLP, TSPYL4, TSR2, TSSK6, TTC33, TTC4, TTLL4, TTLL5, TTYH3, TUBA1A, TUBD1, TUFM, TUT7, TYMS, UBAP2L, UBE2M, UBE2T, UBQLN4, UCKL1, UMODL1, UNC13C, UNC5D, UNG, UPF1, USP10, USP21, USP32, USP43, USP46, USP5, USP9X, UST, UTP3, VARS1, VASP, VEGFA, VPS25, VPS33A, VPS33B, VPS37C, VPS39, VPS72, WBP11, WDFY2, WDR46, WDR47, WDR53, WNK3, WNT10B, WNT8B, WWC3, XPOT, YIF1B, YWHAE, ZBP1, ZBTB12, ZBTB3, ZBTB32, ZBTB37, ZBTB9, ZC3H4, ZDBF2, ZDHHC12, ZFAND3, ZFHX4, ZFP36, ZFP36L2, ZFP62, ZFYVE28, ZG16, ZHX1, ZKSCAN3, ZNF106, ZNF17, ZNF177, ZNF180, ZNF197, ZNF227, ZNF233, ZNF250, ZNF264, ZNF280D, ZNF284, ZNF317, ZNF319, ZNF329, ZNF350, ZNF384, ZNF394, ZNF410, ZNF425, ZNF426, ZNF436, ZNF497, ZNF503, ZNF527, ZNF528, ZNF529, ZNF558, ZNF560, ZNF567, ZNF582, ZNF594, ZNF595, ZNF624, ZNF687, ZNF692, ZNF71, ZNF721, ZNF804B, ZP1, ZSCAN31, ZWILCH
Column: table_s2_bribio_bbae635.xlsx-PaC-Gene

Genes (203): ABCE1, ACTB, AIFM1, AP2M1, APP, AR, ATM, ATP5F1A, ATP5F1B, AURKA, BARD1, BICD2, BRCA1, BTRC, CAND1, CAPZA2, CBL, CCND1, CCT2, CCT3, CCT4, CCT5, CCT6A, CCT7, CDC37, CDC73, CDH1, CDK1, CDKN1A, CFTR, CHD3, CLTC, COPS5, COPS6, CREBBP, CSNK2A1, CUL1, CUL2, CUL3, CUL4A, CUL4B, CUL5, CUL7, CYLD, DCPS, DDX5, DHX15, DHX9, DISC1, DLD, EEF2, EFTUD2, EGFR, EGLN3, EIF4A3, ELAVL1, ENO1, EP300, ERBB2, ESR1, ESR2, EWSR1, EZH2, EZR, FAF1, FBXO6, FBXW11, FBXW7, FLNA, FN1, GAPDH, GBF1, GOLGA2, GRB2, GSK3B, HADHA, HDAC1, HDAC4, HDAC6, HECW2, HERC2, HGS, HIF1A, HNRNPK, HNRNPU, HSD17B10, HSP90AB1, HSPA4, HSPA8, HSPD1, HUWE1, IFI16, ILF2, ILF3, IQGAP1, JUN, KPNB1, KRAS, LIMA1, LRRK2, MCM2, MCM5, MCM7, MDC1, MDM2, MYC, NCOR1, NEDD4, NIN, NINL, NOP56, NOTCH1, NR2C2, NR3C1, NRAS, NUCLEOLIN, OBSL1, PABPC1, PAN2, PARP1, PDHA1, PHB1, POLR2A, PPARG, PPP1CA, PPP1CB, PRKDC, PRKN, PRMT5, PRPF8, PSMA1, PSMC3, PSMC5, PSMD1, PSMD14, PSMD4, PTEN, RAD18, RAF1, RB1, RBX1, RC3H1, RC3H2, RECQL4, RELA, RIPK4, RNF123, RPA3, RPL10, RPL4, RPLP0, RPS3A, RPTOR, RUNX1, RUVBL1, RUVBL2, SERBP1, SHC1, SHMT2, SIRT1, SMAD2, SMARCA4, SMURF1, SOD1, SQSTM1, SRPK2, SRRM2, STAT3, STAU1, SUZ12, TES, TGOLN2, TMPO, TOP1, TP53, TP53BP1, TRAF2, TRIM14, TRIM28, TUBB, TUFM, UBE2D1, UBE2M, UBE3A, UNC93B1, UNK, USP14, USP15, VCAM1, VDAC1, VIM, VIRMA, WDR76, WWOX, XPO1, XRCC5, YAP1, YWHAB, YWHAG, YWHAH, YWHAZ, ZNF598, ZNF746
Column: table_s4_bribio_bbae635.xlsx-MM-CancerHubs_outlier

Paper: PMC11631132 (part 1 of 2)
